Paper: PMC12577564
Gene lists read by software from the paper's tables and supplementary files (Rummagene). Names were converted to human gene symbols, whatever the organism studied; row order is not kept.

Column: DataSheet1.docx-0-Upstream_Regulator
Genes (20): TNF, IL4, MAPT, ERBB2, TFEB, TGFB1, STAT3, IFNG, ESR2, TP53, IL2, AHR, MYC, ARID1A, CSF2, CEBPB, FOXM1, LDLR, APOE, CTSG
